Paper: PMC12827131
Gene lists read by software from the paper's tables and supplementary files (Rummagene). Names were converted to human gene symbols, whatever the organism studied; row order is not kept.

Column: fnut-12-1706709.nxml-Table_1-Fraction_number
Genes (7): ATP5PF, F2, F3, F5, F7, F8, F9
